Paper: PMC11228499 (part 2 of 2)
Source: Rummagene, which extracts columns of genes from supplementary tables. Genes are given as human symbols even where the study used another organism, and not in the table's order.

Column: pnas.2317673121.sd02.xlsx-Mitocarta-Gene_ROSMAP_RNAseq_ac
Genes (927): SCO1, MRPS31, NUDT9, PGAM5, NDUFS7, NDUFB10, DNA2, NUDT2, ABCD1, MRPL1, MRPL16, DLST, PPM1K, MAOA, SURF1, GUF1, PEX11B, NLRX1, MRPL27, ABCB10, COXFA4, SLC25A36, NDUFA12, NGRN, FARS2, DTYMK, GLDC, ISCA2, OMA1, PRELID1, ABCB6, BCS1L, METTL17, ELAC2, TST, NDUFB6, PTCD1, MRPS11, HSPE1, COQ2, CPT2, PYURF, DNAJC11, OGDHL, SLC25A43, SDHA, FUNDC2, ACAD9, BDH1, TXN2, AIFM2, TSPO, TXNRD2, REXO2, PDPR, MECR, CHCHD2, SLC25A11, PDP1, AIFM3, MRPL22, ALDH1B1, HDHD3, LYPLAL1, DNAJC15, COX17, TK2, SLC25A19, EPHX2, IDE, GTPBP3, GLRX5, MPC1, CPT1A, TIMM9, IDH3G, BLOC1S1, LRPPRC, AURKAIP1, PAICS, CYCS, DHRS7B, NT5DC2, NDUFA6, HSDL1, SDHB, GSR, DNAJC28, GATM, DNAJC30, SLC25A3, GDAP1, TUFM, COQ10B, HINT3, FKBP10, HSPA9, COX7B, DHX30, LYRM9, MSRB2, MRPL42, HTRA2, SFXN4, NARS2, NDUFS3, IDH2, TOMM7, NIPSNAP1, TIMM8A, ACAD10, OPA3, CYC1, SLC25A5, MPV17L, ROMO1, MRPL35, FTH1, CPT1B, VDAC3, ADCK5, ABHD10, BCL2L2, SIRT5, ALDH1L1, MCEE, OSGEPL1, ARL2, MRS2, C15orf61, SLC25A48, NAGS, AGMAT, COX8A, PC, COA4, SAMM50, SLC25A25, SYNJ2BP, NIPSNAP3B, MRPS12, HSD17B10, GATC, MACROD1, SUPV3L1, PUS1, GFM1, ECHDC2, FLAD1, NDUFB9, CHCHD5, TOMM40L, ALDH1L2, FBXL4, CBR3, C1QBP, HEMK1, SLC25A12, PTGR3, CHCHD1, GPX1, NDUFB8, SDHAF2, FKBP8, TOP3A, PET117, TRIAP1, HINT1, PDP2, GPAM, NDUFAF7, CRY1, FDXR, MGST1, SLC25A4, TFB2M, BCL2L1, ATAD3B, ACOT2, MTCH1, ALDH9A1, PAM16, ACACB, MTX2, NDUFA9, SCP2, MRPL24, METTL8, CHCHD3, SLC25A35, ACO2, GOLPH3, AK4, OCIAD2, PPIF, NDUFAF2, MPC2, SPR, PDF, SDSL, NIT2, MRPS6, DUS2, MIEF1, IDH3B, UCP2, PARK7, COMTD1, TIMMDC1, COQ5, COA1, HIGD1A, PDHB, SLC25A51, MRPL52, MRPL21, RMND1, SLC25A16, SUCLA2, NDUFA1, NT5M, SIRT3, ISOC2, MOCS1, LYRM2, FXN, SPTLC2, PITRM1, TIMM21, MSRB3, MRPL40, CASP8, MRPL57, RTN4IP1, C5orf63, SLC25A23, GTPBP10, NSUN4, METTL5, ETFB, STAR, ACADL, PREPL, SFXN1, HSDL2, NDUFAB1, MRPS23, ABCA9, GCDH, SLC25A40, ALDH18A1, OXLD1, NDUFA2, COQ7, GLS2, MRPL15, LDHD, IDH3A, NDUFV3, MTO1, BCKDHA, SSBP1, SUCLG1, LDHB, QTRT1, GCAT, ISCU, PRDX2, TMEM126A, NDUFB7, FPGS, TFAM, GLYCTK, PABPC5, GFM2, TMEM14C, UQCRH, VARS2, STARD7, ABHD11, GLUD1, COA6, MTRFR, FHIT, FASTKD1, METTL15, MRPL55, NIF3L1, LACTB, PTRH1, RPUSD3, NDUFB3, LETM2, D2HGDH, PLGRKT, COX4I2, TIMM44, AGK, ACADS, PTPMT1, PNPLA8, MGME1, ACCS, MRPS16, MRPL49, ACSL6, MFF, TMEM65, IMMP1L, FASTK, C8orf82, AUH, HSPD1, PTCD3, COQ6, OPA1, SLC25A42, LYPLA1, MTIF2, DBI, TMEM11, DAP3, NDUFB2, TACO1, CRAT, DECR1, BNIP3, NOA1, TMEM186, SPATA20, AKAP1, POLRMT, RMDN3, IMMP2L, TMLHE, NDUFA10, DNAJC19, MRPL32, MRPL34, SHMT2, UQCR11, CPS1, COA3, COX7C, CMC4, NDUFA11, SCO2, MTPAP, EXOG, ACOT13, TIMM22, HTATIP2, ALDH5A1, PICK1, RSAD1, MRPL43, COX5A, NME4, TSFM, MRPL48, NDUFAF6, MRPL44, COX6C, IDI1, MUL1, PHYH, MICU2, SOD2, TOP1MT, TOMM22, MIX23, AK3, ECI1, MAVS, HIGD2A, TIMM10B, CHCHD7, PMPCB, AMACR, BAX, AASS, RHOT2, COX19, PTCD2, GSTZ1, MRPL23, PPTC7, NDUFA5, CRLS1, FAM162A, CISD1, CAT, PRDX6, NUDT13, MLYCD, ECHDC3, MTHFD2L, NEU4, GRPEL1, GLS, ABAT, PYCR1, ATPAF2, C2orf69, SETD9, ACP6, TIMM8B, PTRH2, DLD, BNIP3L, RDH13, DNM1L, SLC25A6, PMPCA, ABCD2, LYRM7, MRPL10, HIBCH, MRPS35, MTG2, NDUFS4, DHTKD1, TFB1M, OGDH, MRPL41, COQ10A, PDK3, ALKBH7, MFN2, ATPAF1, EARS2, CYB5R3, SLC25A22, TRUB2, SOD1, TIMM13, MRPL14, COQ3, COX14, RBFA, HEBP1, TIMM17B, NDUFC1, STOML2, OGG1, CPOX, ADHFE1, NME6, PPA2, COA5, TRNT1, AKR7A2, MISO1, CMPK2, CMC1, SLC25A15, ACAD11, MTFR1, LYRM4, FASTKD2, MTRF1, SARS2, TRAP1, OXA1L, TEFM, ENDOG, PXMP4, TMEM126B, RAB24, ME2, UQCRQ, MRPL13, RECQL4, PDK1, MRPL51, PHB1, BCL2, PINK1, AK2, PMAIP1, WARS2, BCAT2, MUTYH, IVD, NDUFB5, LIPT1, SLC25A32, HAGH, MICU1, SUCLG2, YBEY, NUDT8, HADH, PDSS1, OCIAD1, AGPAT5, AKAP10, GRPEL2, MRPL4, FDX1, SLIRP, DNAJC4, DHRS1, MTRF1L, ALDH4A1, SLC25A28, HCCS, MMAB, MRPL47, MRPS33, NDUFB11, SPRYD4, BOLA1, MRPS5, SUGCT, THG1L, DIABLO, MTHFS, GTPBP6, SLC30A9, CHCHD10, TOMM5, STOM, MRPS14, NDUFAF3, TMEM177, FAHD2A, ME3, AADAT, COMT, MTFP1, MRPS34, SLC25A37, ADCK1, ARMC10, ECI2, OXR1, LONP1, TCAIM, UQCRFS1, PDHA1, DMGDH, PANK2, NLN, LIPT2, MTHFD2, CCDC90B, COX7A2, MRPL38, MRPL3, MRPS24, MRPS15, MTX1, SERHL2, SLC25A20, COQ4, CLPB, NDUFB1, ACLY, CLPX, SLC25A18, PDE12, VDAC2, LETM1, PUSL1, CEP89, LETMD1, MRPL33, QRSL1, SFXN2, PNPO, MPV17L2, ALDH3A2, CRYZ, MRPL20, IBA57, TIMCC, HOGA1, MSRA, BOLA3, NME3, MIMS1, OAT, ATAD3A, FDPS, COX15, THNSL1, FUNDC1, PHB2, CKMT1B, PISD, BPHL, MRPL50, DARS2, CS, CBR4, TMEM143, TSTD1, TRMT2B, MRPL46, NDUFAF1, ISCA1, NDUFS2, MGST3, YME1L1, MRPS26, OXCT1, C6orf136, NDUFV2, MTCH2, LIAS, PCBD2, ECHDC1, HADHB, GADD45GIP1, MRPS7, MRPS2, COX20, ECHS1, ALAS2, NDUFB4, TARS2, ECSIT, ACAA2, TMEM70, SLC25A34, GRHPR, KMO, MRPL30, SLC25A39, MRPL12, FASN, IFI27, LACTB2, NTHL1, ECH1, HIBADH, ALKBH1, ALDH2, ACSL1, POLG2, ETFA, ALAS1, PDK2, EHHADH, GPX4, NDUFV1, DCAKD, MTFMT, L2HGDH, SND1, MTIF3, ACOT7, CYB5B, TXNRD1, BCL2L13, MRPS18A, COX18, MARS2, DGUOK, ERAL1, AMT, OXSM, RMDN1, MGARP, GPT2, GRSF1, TTC19, ADCK2, NBR1, SDHAF1, MDH2, SLC25A44, PRODH, MRPL9, GHITM, MIPEP, PARS2, PDSS2, IARS2, NDUFS1, TRMU, PARL, COX4I1, HADHA, NDUFA3, CLPP, TDRKH, ALDH6A1, MRPS9, BID, SMDT1, DCXR, MTG1, COQ9, MRPL37, MRPS30, CKMT2, GLOD4, MPST, COX7A1, MMADHC, PRDX3, MRPL28, PXMP2, ACSM5, DUT, QDPR, SLC25A14, DBT, MAOB, SLC25A46, STX17, CMC2, UQCR10, PTGES2, ACAD8, SLC25A26, ACAT1, MCAT, SPG7, ATAD1, SLC25A10, PRDX4, NUDT19, TRMT10C, MTFR1L, HMGCL, PCCB, MRPS25, FAM185A, TRMT61B, HARS2, FASTKD5, TIMM10, AIFM1, UNG, SIRT4, MFN1, PDK4, MRPL36, NMNAT3, SDR39U1, SLC25A24, MTHFD1L, COX7A2L, ACADM, THEM4, SDHD, OXNAD1, GPD2, DHRS4, RPUSD4, SLC25A33, PNPT1, DDX28, RNASEH1, TMEM205, CPT1C, DNLZ, PGS1, OSBPL1A, MRPL53, SLC25A38, MRPL39, NT5DC3, UCP3, UQCC1, ACAA1, MCU, RPIA, TRMT1, GUK1, NDUFA8, FIS1, COX6A1, PCCA, CHCHD6, SARDH, ABCB7, GOT2, GLRX2, COX5B, SUOX, RDH14, SLC25A13, NSUN3, NDUFAF5, SLC25A30, MCUR1, SFXN5, MRPL54, UQCC4, TOMM40, ACSF3, ARF5, AARS2, CA5B, DLAT, POLDIP2, BCKDK, MRPS18C, SDHC, DHODH, NDUFS5, PYCR2, CYP27A1, SLC25A1, PRELID2, PRSS35, PPOX, ACADVL, AHCYL1, TIMM17A, UQCC2, ACSS1, BAD, CHDH, TOMM6, HSCB, IMMT, PCK2, COA7, EFHD1, COX10, ABCD3, MRPL2, PRDX5, RFK, FECH, TIMM50, FAHD1, CROT, NDUFA13, XPNPEP3, CHCHD4, TOMM20, FASTKD4, AFG3L2, PET100, NIPSNAP3A, UQCRC2, SERAC1, MCCC1, BAK1, CKMT1A, ABCB8, ETFDH, COX11, FH, MRPL18, ACADSB, CYP11A1, MRPS17, COX16, CCDC51, NUBPL, CARS2, NDUFS8, NADK2, GCSH, APOO, SNAP29, ACSS3, FOXRED1, FASTKD3, GFER, MPV17, MCCC2, RHOT1, LYRM1, METAP1D, MRPS22, COASY, NDUFAF4, NUDT5, SLC25A41, COX6B1, DMPK, MIMS2, SFXN3, KGD4, NDUFS6, NIT1, ACOT9, TOMM34, SLC25A45, LAP3, NNT, LARS2, RARS2, MRPL17, CLYBL, MRPS28, VWA8, TAMM41, ARG2, APOOL, ETHE1, NUDT6, GSTK1, UQCRC1, HSD17B4, MRPL19, MALSU1, HINT2, DNAJA3, SLC25A27, YARS2, ANGEL2, SLC25A29, PDHX, NFS1, MRRF, CHPT1, MRPS10, MRPL11, POLG, NDUFC2, ACSF2, BCKDHB, MRPS27, CCDC127, ALDH7A1, TRIT1, NFU1, UQCRB

Column: pnas.2317673121.sd02.xlsx-nDNA_mtDNA_OxPhos-Gene
Genes (84): ATP5MF, ATP6AP2, SDHA, ATP5PF, UQCRFS1, NDUFA13, COX6B2, COX7C, NDUFS2, NDUFA8, SDHC, COX4I1, NDUFB1, NDUFV3, NDUFA3, NDUFC2, NDUFA5, NDUFS3, COX6A2, NDUFS4, ATP5F1B, ATP5MC2, NDUFB5, NDUFA10, NDUFA1, ATP5F1D, COX6C, COX6A1, COX8A, COX6B1, COX5B, UQCR11, COX7A1, NDUFV2, COXFA4, CYCS, NDUFS7, ATP5F1E, NDUFA2, UQCRC1, ATP5ME, COX7A2L, NDUFA7, ATP5F1C, NDUFC1, NDUFB9, ATP5PO, NDUFB6, NDUFV1, NDUFB8, UQCRC2, DMAC2L, NDUFB2, UQCRH, NDUFA9, NDUFS6, NDUFB10, NDUFA6, NDUFB4, NDUFS1, COX4I2, CYC1, NDUFB3, NDUFA12, COX5A, SDHD, NDUFA11, UQCRB, SDHB, ATP5PD, ATP5PB, NDUFS5, COX8C, ATP5MG, ATP6AP1, UQCRQ, NDUFAB1, NDUFB7, ATP5F1A, COX7A2, UQCR10, COX7B, NDUFB11, NDUFS8

Column: pnas.2317673121.sd02.xlsx-nDNA_mtDNA_OxPhos-Gene_ROSMAP_RNAseq_dlpfc; pnas.2317673121.sd02.xlsx-nDNA_mtDNA_OxPhos-Gene_ROSMAP_RNAseq_pcc; pnas.2317673121.sd02.xlsx-nDNA_mtDNA_OxPhos-Gene_ROSMAP_RNAseq_ac
Genes (78): NDUFB6, ATP5MC2, UQCR11, NDUFA1, UQCR10, NDUFS6, ATP5PB, NDUFS3, NDUFA10, NDUFS1, DMAC2L, COX7A2, NDUFV1, NDUFA6, UQCRB, NDUFA2, NDUFB10, NDUFS5, NDUFA3, COX7A1, COX5B, ATP5F1A, NDUFA8, NDUFA9, COX7B, SDHC, COXFA4, COX4I2, ATP5ME, COX4I1, COX8A, NDUFB8, UQCRFS1, ATP5MG, NDUFB11, COX7A2L, NDUFB2, NDUFC1, ATP5PD, COX7C, SDHD, ATP5F1C, ATP5PO, CYCS, UQCRQ, NDUFS7, NDUFB7, UQCRC2, NDUFA13, NDUFB3, UQCRH, NDUFB1, SDHB, ATP5MF, NDUFA12, ATP5F1B, NDUFAB1, COX6A1, NDUFV3, NDUFA11, COX5A, ATP5PF, NDUFS4, SDHA, UQCRC1, COX6B1, NDUFC2, NDUFS8, COX6C, NDUFB9, NDUFS2, ATP5F1E, NDUFB5, CYC1, NDUFB4, NDUFV2, ATP5F1D, NDUFA5

Column: pnas.2317673121.sd02.xlsx-Housekeeping-Gene
Genes (1531): NF2, SUN1, DFFA, KANK1, ARHGAP6, RBMX, LRRFIP2, C6orf47, ATP7A, HSPB1, MOCS3, MAD1L1, EIF4E3, TMEM205, SMNDC1, MRPL2, DPH7, NFKBIB, HNRNPL, PARS2, PHC3, GC, YTHDF2, NRP1, DNAJC9, NEDD4, CHMP2A, LGALS1, LNPK, SP1, PDLIM3, GNG12, TXNDC9, RBM12B, PIK3C2A, SH3BP5L, PHLDB2, MRPL58, HEBP2, TCOF1, ARPC1A, CAST, ARPC3, LRG1, TRA2B, BIRC6, EIF1, COG2, CC2D1A, LMNB1, MRPL48, NOP2, CCDC50, DYNLT1, UROS, PAK1IP1, RGS10, CFL1, TMEM245, SNRPA, POLR2A, PPIL3, COMMD8, DHX15, RANBP1, TBC1D1, PPWD1, ARFIP1, NFKB1, ASCC3, CAB39L, GGT5, YTHDC1, QTRT1, U2AF1, MAGED2, IKBIP, NMI, TPSAB1, CALCOCO2, TOR1AIP1, ARL6IP4, VPS13C, PAAF1, MEMO1, AHSG, CHTOP, MAP7D3, DR1, BZW1, ZC3H14, KLKB1, ZC3H7B, ANXA7, SHOC2, HPR, ZEB2, BOP1, ANK1, PNN, AQP1, UNC119B, SUMO2, RIC8A, EXOC3, GGA2, RFTN1, PLVAP, SF3A1, EIF4E2, DDX54, TRAFD1, PDCD6, UTP20, XRN1, ZMYND8, SMARCE1, ZFYVE21, UTP14A, COMTD1, TOP1, ATRN, AKT1S1, GABARAP, HDGF, MTUS1, SMS, POGLUT1, MIF4GD, FDFT1, COL6A2, OSBPL3, NOTCH2, VPS8, RBM3, MYOF, MPP7, JAM3, PTBP1, WDR55, NEK7, RNF14, UBR7, SMAD4, ODF2, POLDIP3, SMU1, RBCK1, ANGPTL2, NUP35, SAFB2, DNAJC13, NUB1, FBXO6, HSPBP1, PGM5, SYNPO2, NOP56, VPS28, UPF2, PLEKHM2, HIF1AN, STAB1, SERPIND1, MAP3K2, ERMP1, NUP54, SMARCA4, BMP2K, TPPP3, STRN3, FKBP10, GSN, HNRNPM, TFIP11, PEBP1, TRIM47, SNRPF, CAD, CLIC1, FSTL1, MFAP2, DPYD, TRIR, GALNT1, PPIE, GDAP2, CBFB, ANXA3, MRPS30, RECQL, DMD, CACTIN, CCDC12, NLE1, GALNT3, SCAF1, TMEM192, TGM2, HCFC2, EDC3, RBBP9, ANP32B, NOL11, SAP30BP, RO60, GTF2F2, THOC7, DPYSL3, CPA3, LEO1, SMAD2, PSMB3, SF3B5, PTPRG, MYO1C, PLCL1, DAG1, STOM, RBM17, ACTB, ERLIN2, GGA1, DYNLT3, WBP11, SF3B4, APOA4, GTF3C3, ITGA3, PDE3A, NAT10, NUDT15, PGGT1B, CNOT12, UBR2, IRS2, CDC73, HYI, PON1, SLC20A2, UBA52, COMMD4, SON, TMEM115, NOL3, NAP1L4, BORCS6, KNG1, ABCB6, SEH1L, PTGIS, SNX33, FAM50A, ROBO1, RPE, HBD, U2SURP, HMGN1, CPSF6, ZMAT2, GSTM1, CRP, WASHC4, KIF16B, DDX42, PAPOLA, ADCY5, PALS1, RETREG3, AFTPH, SAP130, HNRNPK, GNPDA2, RPA1, CFB, PRPF40A, C1orf174, NHP2, RBFOX2, NUTF2, NIPBL, SRSF2, RNF214, UNC13B, SRSF4, LY75, DCPS, FLNC, GTPBP1, LIG3, KIAA1143, PUS7, HNRNPC, UBE2I, AKAP8, LNPEP, NID2, CLCC1, SPAG7, ZC3H18, METTL3, CIRBP, DOCK11, SOS1, FCHSD1, CD248, TRIM38, FAM120A, NAA10, FBL, SRSF6, PRKAB2, DHX38, PDLIM4, CTNNBL1, DDX46, EXOSC1, NCOR2, TRMT5, CBR3, CAVIN3, UBXN7, LRBA, UBE2L3, HNRNPU, POP1, TIMCC, P4HA1, BABAM1, CYP20A1, F11R, NCBP3, CTBS, FBLN1, STAM2, MRI1, TUBA1A, PDGFRB, SERPINB6, WTAP, CNNM3, CFI, USP39, COLEC12, DCAF7, SLC9A9, FKBP5, MPZL1, ATXN2L, BOD1L1, APPL2, SERPING1, ANKRD27, SURF6, CAPRIN1, CASP4, DNM2, RALY, LAMP2, SSRP1, HSPA12B, PDS5A, PRDX1, CRELD1, RNPEP, TCERG1, CUX1, NOC2L, NUFIP2, CCDC22, ECM1, SBF2, HDAC4, TUBGCP2, GATAD2B, STAT2, EXOSC2, SCAF11, AFDN, TJAP1, SNRPG, PRPF19, ARMC8, CCDC186, STT3B, DHX16, FIG4, MX1, XAB2, SAP18, SMAD5, CILP, STAG2, UBTF, SNTB1, EEF2K, PAF1, ILF2, CHMP1A, PPIL2, VCP, TACC2, NUBP1, FAP, MFAP5, ITSN2, HDAC1, PHRF1, TBCA, NTPCR, CD99, SPINT1, THBS3, DNMT1, YY1, PLG, ATP1B3, SOD3, PRPF6, STX2, PPIG, TF, NONO, PRDX2, APOA2, USP15, BNIP1, SRRM2, RAB31, EP400, NIBAN1, VKORC1L1, RBBP4, GTF3C4, CDC40, CTNNA1, PRXL2A, BPGM, SREK1, SYNE3, H1-3, UBE3C, OTULIN, GCOM1, C1S, EFR3A, RRAD, NUDT21, DIP2C, SH3PXD2B, SNTB2, HYCC1, HBB, SNRNP70, ZRANB2, POLR2B, PUS1, GUCY1A1, SNX1, GATD1, OLFML1, PLRG1, NCOR1, GTPBP4, CDC23, NDUFAF2, FLII, PXDN, DERA, CD36, MYBBP1A, PES1, ATE1, RPRD2, HEXA, SELP, SP3, RILPL1, SCRIB, KRT19, OTUD6B, MTA2, HPF1, CREB1, SVIL, C5orf24, EFHD2, MIF, APOH, WDR81, NOP14, MTMR12, TRRAP, FAM234A, FKBP9, CCAR1, ZC3H4, SH3GLB1, F13A1, PSMD8, OGFR, CCDC93, NTAN1, DNAJB1, PPIL4, RRP1B, ADAMTSL4, HNRNPCL1, DNAJA2, SNRPB2, BCLAF1, SFSWAP, MTMR6, UCHL5, ATG5, BCL2L1, BYSL, WNK1, MICAL1, ARFRP1, DIS3, ERH, CDC27, HNRNPA0, CBX3, MMRN2, EGFR, SF3B2, NAA38, BAG1, SMARCB1, CCDC124, MYG1, PLP2, DNAJC10, TSLIG3A, EPS15, COL6A1, HSPB8, DDX23, PRPF4, GLG1, FHIT, NT5C, FHIP2A, SNX2, PKIG, RNASE1, BAG3, PLEKHF2, NAA50, VWA5A, GRN, IPO7, SLAIN2, FNBP1L, WDR33, NINJ1, PIGK, RCC2, MAOB, ABI3BP, SCRN2, ZMPSTE24, PHF2, WDR59, ELP2, TRIM25, FAM120B, BECN1, ASMTL, CALCOCO1, RBM26, USP19, AUP1, NKAP, BUB3, PARP10, ZC3HAV1L, MGAT1, TPD52L1, HMGN4, CENPV, SEPHS1, F2, PARD3, MAPK9, CD2AP, SNX3, IFI16, UBE2M, SH3BGRL3, TANC1, ADPRH, PDCL3, RAB13, TUBG1, PSMC4, NEXN, TXNL4A, REEP5, GOLGA4, MAP3K20, EXOSC7, CTR9, COBLL1, PYM1, NSRP1, ITIH2, STX17, NPM1, METAP1, YTHDC2, INTS13, ECHDC3, ATOX1, DIDO1, QKI, WIZ, PRELP, HMGA1, LBR, MOB1B, LSM7, MINDY2, IRS1, IKBKB, PIGO, DDX1, BAIAP2L1, SRSF10, MED1, SELENBP1, FAHD1, BLVRA, IGLL5, ARHGAP12, NUP98, PRPF8, PDE4D, TNRC6B, CACNA2D1, ADISSP, HMGN2, TAB1, IDUA, HSPA1B, RTF1, THBS4, CLIC4, CDKN2AIP, CENPB, HNRNPAB, SF3B3, IQGAP1, SRSF3, AIDA, SYNJ2BP, CFD, MON2, TMEM70, RABEP2, PDCD5, KCTD12, ATIC, EIF4A2, UBR1, PUF60, GMPR2, PRUNE2, PPP4C, PRG4, PHF5A, TMEM263, ARHGEF10L, GRB2, CD2BP2, OGN, WIPF1, PI16, SSH3, CEBPZ, KCMF1, DHRS7, PHLDB1, NELFA, JAK1, NUDT12, LRCH3, SPEN, XRCC4, TAF7, XRN2, MRPL54, MRPL55, RHOT2, GPATCH8, CHMP7, TYMP, C4B, TBL3, KDM3B, UBA3, KANK2, PRPF38A, EIF4H, LRPPRC, ANKRD17, ZC3HAV1, NFAT5, AGO2, COLGALT1, PCYT1A, LAMTOR5, APLP2, BLVRB, EHMT2, IGF1R, USP10, KAT8, ITGA2, SNX6, SDC3, LIN7C, INSR, CDK11B, WRNIP1, EPB42, ZMYM2, SF3B6, PEAK1, MRPL49, VBP1, FARP2, CCDC91, NMRAL1, STK38, PPP1CA, WDR46, CPN2, DKC1, EFTUD2, PHC2, HECA, CA4, PARN, MMP2, EIF4A3, GNPDA1, RBM8A, CPM, GART, TMOD3, PTMA, A1BG, HEATR1, MXRA7, USP25, SUPT5H, SCYL2, MLLT1, MCAT, CPPED1, STXBP2, PPP2R5A, EDF1, MAN2A1, AARS2, SSB, NCOA5, SORBS1, APOL1, TBL1XR1, PZP, F13B, ADRM1, NME3, EIF6, AMOTL1, DPF2, OSTF1, MAGOH, RECK, ATXN3, FTSJ3, ADAM9, RPIA, SET, FAM114A1, ALDH16A1, ELMOD2, DDX10, SMARCC2, H2AX, VEZF1, H2AZ1, WNK2, LSM1, NELFB, TOMM22, SPTLC1, PSMD10, LIMCH1, AIP, COASY, PML, PRCP, NOSTRIN, KIAA0319L, RNPS1, MIOS, MFAP1, SPAG9, CUTA, CSTF2, MPG, HSPA2, SCAF8, CHERP, CGNL1, INTS11, GSDME, PIK3CA, SFPQ, ERGIC3, SMARCA5, LAMB2, ARAF, CRNKL1, CAV1, EIF3I, FGF2, CNOT2, CERT1, CARM1, YAP1, DHX8, IFT25, PRKAB1, USF2, NOP9, ACAP2, GSTT1, ARIH2, PEF1, FCGR2A, TAPT1, PSMF1, TSPO, MATN2, GPC1, CHMP4B, ITIH4, ESD, TOX4, STK24, A2M, ASPSCR1, DIAPH1, RRP9, DNAJC21, TSG101, SF3A2, DNAJB5, PBRM1, SAA4, SUPT6H, SYPL1, SERPINA7, UTP15, KRR1, ENSA, NAGA, ALDH1A1, PARVB, RBP7, HP, FCHO2, CLINT1, GDI2, ARID1A, ARRB1, CP, RAB12, KRT9, SPTB, TRIP4, IKBKG, PRKDC, ARGLU1, CXADR, GPCPD1, G3BP1, CASC3, CSTF1, EWSR1, SERPINA1, CAP2, RAB23, MIX23, TNXB, CD2, RBM47, PRKCD, JPT1, KIAA1191, GIGYF2, PACSIN2, PCYOX1, ANKRD13A, GRWD1, MRC2, NUDT2, CD209, DCTN3, NELFE, IFIT5, SRC, GNL2, CPSF1, EXOSC8, MORC3, PLAT, SHPK, NELFCD, NOP58, CHP1, SNU13, GTF2B, RNH1, KDSR, PSMD5, FER, NMD3, MAN2C1, CMA1, MRPL24, EXOC6, NAP1L1, FN3KRP, M6PR, MOSPD2, AKAP1, GSTT2, IFIT1, PHF3, MSI2, WASHC2C, GNAI2, POLR3E, RPLP2, TSSC4, CHAMP1, MRPS18A, NUDCD2, COL6A3, LMAN2L, SPR, MRPL27, ARB2A, SHTN1, POLR2E, MAPKAPK2, CDK2, NR3C1, STXBP3, RBM27, GLRX3, CNBP, GBP1, DNPH1, AP3M1, MAN2B1, PTGFRN, TAPBPL, BICD2, MOCS2, BPTF, CYFIP1, LAMC1, BRD3, DOK2, DOCK9, MTREX, SMYD5, F10, MIDEAS, DSG2, GNAI3, COIL, PUM3, CYBRD1, WDR77, AHNAK2, DCP1A, NOAZFP, FNBP4, PDCD11, MAP7, CTPS2, SNX16, ARPC5, RNMT, RAB29, FBN1, IRAK4, MRTO4, SPTLC2, AGO1, PDCD6IP, SUN2, NCBP2, CTSZ, MSRB3, SRPX2, STAT3, TMCO1, PPP4R2, RICTOR, LSM4, STK38L, MMGT1, TMEM87B, SMG1, PRRC2B, UBR3, TSR1, CAPN1, TXN2, TMEM109, SRSF1, SRRM1, CHKB, FYTTD1, BST1, NMNAT1, STX4, RPS6KA4, NEK9, RTF2, KRI1, ILKAP, CA1, BROX, ARHGEF37, LAMTOR1, PWP2, LUC7L3, SRP9, FUBP1, PCID2, HNRNPF, EIF4ENIF1, REEP3, WASF2, EXOC6B, PODN, SRSF7, ZNF787, MEPCE, DUT, LSR, DNPEP, RALGAPA2, CAPNS1, STX18, PRCC, NAE1, LUM, BOLA1, APIP, RRAGC, PSMD4, UBE2K, SLC16A3, PPIH, CDC42BPA, SCAF4, PPIP5K2, IRF2BP2, ANAPC7, JMY, ADH5, SF3A3, YTHDF1, COL5A2, TCEA1, EIF4G2, THOC1, CCDC43, RIPOR1, HOOK3, CD44, CTDP1, SDC4, WFS1, PRPF31, SPEG, SH3BGRL, ADIPOQ, MAP4, APOC3, PSMD9, TTR, DTNA, SERF2, RELA, PITPNB, TRIM4, TMA7, WDR43, BCAP29, MANBAL, MOB3A, RAB8A, EML3, MRE11, ARIH1, GJA1, ILF3, PPP1R10, RCC1, CFHR2, SDAD1, APOA1, PLIN4, METTL14, MOXD1, SRPX, SCAMP2, LAMA4, KIRREL1, CZIB, TNS2, HSPB7, AFM, ZCCHC8, TRIM21, DAXX, COMMD6, MORC2, WDR11, PKN2, PGAM1, TOR1A, PIGS, SHBG, HSPB6, SERPINF2, SERPINC1, RAI14, DLG5, PSME3, RBM10, FBN2, EIF3K, CAVIN1, STRBP, D2HGDH, GTF2E2, CTCF, EMC1, EHBP1L1, THOC2, GLOD4, CRK, HABP2, SACM1L, LAMA5, WASHC3, CHMP5, BUD31, POGLUT3, DDX18, RNF7, DBR1, CIRSR, PEX5, TKT, TJP2, RRP1, RBM33, VWF, PPA2, SKIC8, RPA2, IFI30, LTN1, F12, SERPINF1, HBA2, RRAS2, GTF3C1, ZNF207, RNASEL, TRADD, SGCE, MRPL13, CAVIN2, UBP1, TUBB6, DPT, PARP12, PLEKHA7, CD81, KLHL36, SLC17A5, RAP1B, EP300, PALM2AKAP2, SNX15, HNRNPA3, SP100, ZNF326, LAMP1, FKBP1A, RBM12, SETD7, SF3B1, IFITM3, DOCK1, PTPRK, CRYBG3, HNRNPA1, COG8, EML2, PSMB4, SNRNP27, DDX27, SRRT, SGCD, NIT1, JPH2, UTP18, TRIM56, RAVER1, SNRPD1, SLK, TRIM26, PSMG3, UBQLN4, RPF2, NOLC1, CHMP2B, RBM39, CHD4, KIF1B, RSL1D1, HNRNPUL1, SNW1, COPS7B, GIGYF1, CAPG, POLR2I, ABLIM3, BOLA2B, LZIC, SPG21, FPGT, ANXA6, VAMP8, CCNK, DRG2, GNL3, CCDC9, ALYREF, SF1, CPNE2, DIP2A, YLPM1, SNX17, RBMS1, LRRC41, ANO6, SNRPD3, DBN1, VPS26A, SPART, XRCC1, ZBTB20, ABCC1, SNRPD2, ELF1, KIF13A, CDH1, C2orf15, HNRNPA2B1, HRG, CD163, ZNF598, SNRPN, RTCB, STING1, PSAP, ACADL, IL33, CWF19L1, UBA6, MAP7D1, NUCKS1, H1-5, PSMB2, PHACTR4, ANKRD44, NBN, DENND10, C2, NPC2, SH3D19, GBP2, PFDN1, GATAD2A, RNF31, NMT2, SRP14, PAXX, AHNAK, STK3, ARL6IP5, TMEM63A, NCK2, RBBP5, EBNA1BP2, NHSL3, OCLN, PLAA, SMARCC1, GBF1, EXOSC10, ZYX, PGM2, IDE, BMS1, HEXB, DENND4C, CSNK2B, UBE2E1, MTR, THTPA, MBNL1, ABL1, LHPP, RGL2, SRPK1, PHACTR2, DDAH2, UEVLD, MKRN2, FNTB, KIF1C, SNX9, POLR1D, SNX12, UTP11, CHMP3, TRIM28, BPNT1, PRPF3, FYCO1, FBLN2, STAT6, ZFAND6, CPNE1, CPNE3, INPP5K, PPP1R8, PIR, FRG1, BRD4, QNG1, ITGA9, BDH2, ZNF451, ECHDC1, MAST4, C3, CTTNBP2NL, UBQLN1, TIAL1, GPKOW, NUP50, CPSF7, SRSF11, RARS2, PPHLN1, PRDX5, IK, SART1, SLMAP, HEXIM1, CNOT7, TWF1, DCAKD, DDX5, P3H1, FIP1L1, HOOK1, STX8, VPS4B, HSF1, RALB, DDX3X, RWDD1, SELL, TMTC3, BCHE, ACTA2, MPHOSPH10, CSDE1, THOC5, MTPN, AFG2A, RCL1, PCBP1, ESRP1, GTF3C5, ST13, KAT7, PHYHD1, CHUK, DDX17, RPRD1B, PPP1R12B, PM20D2, RBM22, MTX1, SNRNP40, PROS1, SETD3, SZRD1, NEDD1, RIMOC1, GPR180, SERPINA6, ZNF648, EMD, LYAR, MIB1, FOLR2, SOWAHC, RBM25, PRKCI, SRBD1, ROR2, TNFAIP2, SEMA4B, GEMIN5, CDC5L, NOSIP, MGMT, CD109, SCRN3, C1RL, KPNA6, THRAP3, COL5A3, NCBP1, CD55, EMC4, U2AF2, DVL2, C9orf78, TMEM43, PTPN13, PLXNB2, UBE2H, EHD1, SMC5, MGME1, DDX41, EHD2, ZNF512B, NUDCD1, SERPINA3, CHD2, TM9SF4, PRP4K, NCK1, TSLIG3B, BABAM2, SRSF5, POLR2C, PSMB8, UBXN1, PHAX, MAP4K5, EMC2, TECR, ZBTB16, WASHC5, IWS1, TMEM119, CAMK1, AKT2, COG7, PDAP1, PBDC1, DVL3, ZPR1, EOGT, MAGI1, CETN2, IST1, AGT, CASKIN2, MAPK14, C7, TBCEL, MCMBP, ALCAM, WDR91, TRIOBP, STIP1, ARID1B, ITGA7, PXN, TUBGCP3, SBDS, HMBS, ARHGAP10, SUMO1, WDSUB1, CNPY3, AKAP13, MRPL4, RABEPK, ANXA11, VPS35L, LMO7, PSMB6, FARP1

Column: pnas.2317673121.sd02.xlsx-Housekeeping-Gene_ROSMAP_RNAseq_dlpfc; pnas.2317673121.sd02.xlsx-Housekeeping-Gene_ROSMAP_RNAseq_pcc; pnas.2317673121.sd02.xlsx-Housekeeping-Gene_ROSMAP_RNAseq_ac
Genes (77): BOLA1, MRPS18A, PRDX5, MCAT, MRPL58, MRPL49, D2HGDH, RPIA, ECHDC1, LAMC1, MRPL4, TOMM22, PRXL2A, PACSIN2, KIF1B, WDR81, LRPPRC, TSPO, CLIC4, FHIT, CBR3, ACTB, EMC2, ACADL, BCL2L1, AKAP1, MRPL55, MRPS30, AARS2, STX17, MTX1, NDUFAF2, COASY, PPA2, PUS1, TMEM70, NUDT2, TKT, HSPB7, ECHDC3, MGME1, NME3, TIMCC, STOM, HMBS, MRPL2, PARS2, NT5C, RHOT2, FAHD1, MRPL48, TMEM205, ATIC, MIX23, MRPL54, MRPL27, NIT1, COMTD1, GLOD4, SPR, MRPL24, SYNJ2BP, RARS2, SPTLC2, MYG1, IDE, PPWD1, MSRB3, MAOB, ABCB6, TXN2, MRPL13, DUT, FKBP10, DCAKD, PRDX2, QTRT1

Column: pnas.2317673121.sd02.xlsx-SRM-Gene
Genes (17): NDUFA5, SDHC, UQCR10, ATP5MF, CYC1, COX7B, VDAC2, NDUFS6, NDUFA6, NDUFV1, ATP5PB, NDUFA7, SDHA, SDHD, NDUFA10, UQCRC2, SDHB
